Source: Rummagene, which extracts columns of genes from supplementary tables. Genes are given as human symbols even where the study used another organism, and not in the table's order.

Genes (10): RBP4, LRG1, CFB, A2M, C4B, APOA1, TF, SERPINA1, C7, APOA4
Column: mmc1.docx-0-Name

Paper: PMC11107351
